Paper: PMC11233389 (part 1 of 9)
Gene lists read by software from the paper's tables and supplementary files (Rummagene). Names were converted to human gene symbols, whatever the organism studied; row order is not kept.

Column: 12031_2024_Article_2236.nxml-Table_1-Host_gene
Genes (10): TFDP2, FASTKD1, GTF2I, CCZ1B, ATP13A3, SEPTIN7, MCF2L2, PICALM, FANCB, UBE4B

Column: 12031_2024_2236_MOESM10_ESM.xlsx-common_ave_AD1-geneName
Genes (1912): CD276, PROX1, ARHGAP12, TACR3, ZNF451, DNAH6, PRMT3, FOXN3, ZCCHC17, AUTS2, BBS9, MED12L, CDC14A, NOL10, MNAT1, TRIM35, ASB3, LIN54, MTA3, APLF, HAUS6, PCNX2, MAN1A2, MLLT10, PPP2R2D, BRD10, ATXN3, LRCH1, CNTRL, SANBR, RTN4IP1, OGG1, SNX14, FOXP1, GRHPR, GABRB2, FER, SUMF1, TRIM37, NAA35, NOLC1, CACNA2D1, DGKI, SLC38A1, DNA2, TDG, ATXN10, ICA1, WDR1, RNF38, ADGRB3, DMXL2, NRDC, CUX2, LONP2, DNAJC1, HIPK3, DMTF1, KLHL3, AKAP11, ARID4A, DNAAF9, CERS6, AFF4, ZNF420, CKAP5, DEK, PLEKHA5, PDHX, BIRC6, CHSY1, STXBP5, DONSON, PDE4D, SLK, TACC1, KCNMA1, ADCY8, ARMC2, ROCK1, ANKHD1, LPAR1, MIPOL1, FBXO9, RHEB, TNPO1, NELL2, PCNX1, CDK17, GPR137B, AATF, ARID2, HERC4, ATXN7, CDK12, ENC1, KIF6, R3HCC1L, CHM, ZNF44, RNF24, CAMSAP1, FAM168A, SLC8A3, CDK8, SCLT1, PTPRR, SUFU, ARID1A, CSTF3, ABCB7, NRXN1, SYT16, SLC39A10, ZFAND6, RNF216, NBAS, PRPF40A, PLD1, KLC1, GDI2, SHKBP1, ATRNL1, RMDN3, PARG, MDN1, FNDC3B, PLXNC1, XPO5, SPAG5, ZNF532, PRMT9, RAD18, SLC38A9, CNTN1, HPS1, SPATS2, CSGALNACT2, RASA2, SRFBP1, TCERG1L, KDM5B, POLD3, PITPNB, PRKD1, IPO9, NAGPA, MDGA2, VPS35, CFAP44, AFG3L2, N4BP1, CEP68, VCAN, VAPB, PAIP2, UBAP2L, UBE3B, UQCRC2, MMP16, ACAD11, MBTD1, FBXO38, XRN1, NLK, EML5, CNIH4, SUSD1, SLC37A3, VRK1, DPP8, ZNF544, PTPRD, ZFX, ZBTB49, NEDD4L, CYP2J2, PHKB, DTNA, RANBP3, PPP1R12A, CAMK2G, DOP1B, PCNT, TSEN2, MFF, LZIC, ERBB4, CSE1L, GDAP1, RSU1, CHL1, MYT1L, VPS50, SEC23A, TASOR, STAM2, SSX2IP, ANKIB1, SAMD4A, KPNA5, TAB2, ADGRV1, APBB2, APC, ATR, ITFG1, DROSHA, SARNP, MAPK1, ORC5, OSBPL1A, RPS6KA6, OSBPL11, SETD3, PMM1, FGD4, CDK14, CBFA2T2, ALS2, CHPT1, CDH20, DLGAP1, CEP164, NDUFA10, VPS13A, MLH3, NFKB1, UBA2, USP33, CEP290, ANO5, ANKRD42, OAT, UIMC1, TJP1, BTBD10, BKGD, TBCD, CDK13, USP31, SCMH1, VPS35L, SLC35F5, KCNH8, NRBP1, ADAMTS13, TNIK, MSANTD3-TMEFF1, CADM1, FAM135A, REV3L, HABP4, INO80, ESCO1, DCLK1, NRCAM, HPRT1, STK39, GLIS3, PTGR1, PRKCA, PPFIA1, DNAJC16, MAPRE2, THSD1, FAM13B, FAT3, AKT3, VPS37A, CCT2, MIA2, REV1, RIPK1, MARCHF6, TRAF3, MYO1E, GAPVD1, URI1, CCDC6, NHSL1, PRDM5, UBR2, SH3D19, PREX2, EHMT1, ZC3H12C, GUCY1A1, ATP6V1H, ATG5, SPAST, PAK1, PHF12, NUFIP2, ATG16L1, KLHL24, LRRTM4, PRKCB, GOLM1, PLPP1, CIT, ENOX1, RNF19B, ZMYND8, RPS6KA5, ATXN2, SPATA7, CCDC126, PAN3, ATM, ZDHHC21, ATP8B4, JHY, ETNPPL, SCN8A, ADCY9, FOXK2, UPF2, PIGN, MFAP3, PDE4B, SLC35F1, SLC60A2, RABEP1, PRRG1, DNM1L, USP37, TOPAZ1, CPNE8, KLHDC10, FBXO11, SUZ12, LMLN, TARS3, GNPTAB, GLB1, SLC38A6, KDM7A, GSTCD, USP42, LDB2, NEK4, GABRB1, SPECC1L, EIF4G3, CUL5, DPYD, PAK5, RPRD2, HERC1, LEPROTL1, NKAP, ARHGAP32, DOT1L, EDEM3, FAM228B, NDFIP2, ARMC9, UCHL3, ERCC4, SATB1, HP1BP3, RNF111, ARHGEF7, BROX, PUS7L, CPEB1, GRB10, STAM, SYNE1, MED13, MESD, MFSD8, UTP18, VPS53, CDK5RAP1, SLCO1A2, L3MBTL4, ZC3H7B, ATG4C, PMS1, PALS2, NME7, PACRGL, SPRED1, ACADM, BTBD9, SCAP, DYNC1I1, ARHGEF28, CCDC7, GABBR2, SPATA6, EML6, POLN, NPM1, CCT4, MARK1, RELL1, CCT3, KIF27, PARD3, NLGN4X, CEP85, PKN2, YAF2, FAM227B, PLPBP, PACSIN2, TBCE, ZNF208, UBE2G1, POLI, QSER1, SYT1, RBM26, RUFY2, RIMS1, TULP4, TRPC1, HUWE1, IMMT, CEP192, TMEM181, PTBP3, SNX27, SAFB2, SYNDIG1, PTPRA, NTRK3, ST3GAL6, SLC8A1, RAB6A, SEC23IP, GABRA2, SBF2, FAM114A2, SMYD3, BICRAL, PDIA4, TTC39C, MORN3, SEPTIN7, TOMM70, CREBRF, ZNF493, NRG4, EEA1, ZKSCAN1, DOCK4, COG2, COBL, UBP1, LRMDA, CCDC14, SH3GLB1, KCNT2, ZMYND11, SYN3, TTLL11, KAT6A, FNDC3A, WDFY1, TLK1, DENND3, CTNNBIP1, RBBP8, CCDC66, LDLRAD3, SDK1, SDAD1, SLC4A1AP, BAZ1B, SRSF4, KHDRBS1, TAOK1, MAP3K5, UNC13B, ZBTB10, ASXL1, AGTPBP1, LARP4, FAIM, EXOC5, KCNQ3, SLC5A11, ATE1, QKI, AAGAB, HMG20A, TERF2, FGD6, CCNB1, CTC1, NCOR1, NPEPPS, KIAA0319, CCNT2, YME1L1, JPH1, HOOK3, NEK9, PSPC1, KIF2A, SNX13, POC1B, FOCAD, LARGE1, ZMYM4, PTBP2, FANCB, NCKAP1, CYP2U1, MTO1, VAPA, ZSWIM5, METTL3, SUV39H2, KLHDC1, PPP4R3B, TRIO, FRAS1, TMCC1, GABRG3, CLOCK, TMEM260, STRN3, PTPRK, SPATS2L, IPO11, HECTD1, ZC3H7A, ACTR3B, MANBA, DDX50, TRAPPC9, ARHGAP21, MALT1, CREBBP, KATNAL2, IQCE, TEX2, PAK1IP1, BBX, ZNF512, CEP70, PKNOX1, CTPS2, NNT, SIK3, PDK1, USP7, SYNJ1, ERI3, SEPTIN10, DCUN1D4, PPP2CA, ARIH2, GARRE1, NCOA1, RASAL2, GRK4, CNOT1, RAB23, NAPEPLD, ZNF430, EMC2, ERC1, DHX36, BIVM-ERCC5, CAP2, FBXW7, STAU1, LRRC49, KHDRBS2, CNOT2, ZNF148, BTBD8, CRKL, GCAT, LUC7L3, GINM1, SLC9A9, RNF138, NTRK2, SIAE, ATP9A, ATP9B, WDR20, NSD1, MIER1, CD99L2, VTI1A, TMEM165, GUCY1B1, TENT2, YTHDF3, PIK3R3, HECTD4, GRIA1, FGFR1, FCHO2, BDP1, HPS5, OXCT1, PPP1R9A, GREB1L, PTP4A2, IFT46, RSRC1, HAUS2, PSMB1, PSMD1, ARHGAP26, CTBP1, ZZZ3, OXNAD1, MED13L, XRCC5, PLEKHM3, RIMBP2, PPIP5K2, SMAP1, MAP4K4, BMPR2, MTCL1, EPHA5, ZMYM5, CBFB, MAST4, SLC45A4, APOOL, PTPN13, RYR2, RALBP1, EIF2AK4, DNM3, ECPAS, SLC20A2, SLC1A4, EPB41L4B, MYSM1, TPK1, AKAP6, KIAA1549L, DMXL1, MEIS3, NR2C1, RAPGEF5, PDZD2, SPPL2A, ARPP21, LAMP2, WDR31, PCCA, SEMA3C, CACNA1C, GNPDA2, SCFD1, PLOD2, STK40, KANSL1, NAPB, RASGRF2, TTLL7, CACNA1A, RPS6KB1, TNKS, AGGF1, DNAJC3, IDE, ATXN1, AJAP1, HSDL2, TMTC3, ARIH1, ZNF74, NPAT, UNC79, SERGEF, WDR27, XRN2, CSDE1, TOLLIP, ANKRD13C, SLAIN2, INTS6L, WDR17, ZNF423, NUP205, CYB5R4, CATSPERT, NOL4, KPNB1, C2orf42, PHTF1, ANO10, CLDN10, BNIP3L, COPS2, CCDC90B, PALS1, CBX1, PPP6R2, CEP350, LAMP1, CACNA1D, HDGFL3, TBC1D31, TRAPPC6B, ZBTB1, FMN2, ZNF766, PEX5L, DENND5B, BACE2, CCNYL1, DISC1, GKAP1, ATP8A2, GLS, KANK1, COP1, KRABD5, RICTOR, GAS2, TTC3, C2CD5, MOBP, PPP4R1, IBTK, SAMD8, KANSL1L, NUP133, VAMP3, PWWP2A, SPAG16, TBCEL, SKIL, BCO2, UBXN2A, TBC1D19, IQSEC3, CYRIB, CDYL2, MAP3K2, DNAJC13, AKAP12, RPSA2, ACVR2A, ERCC6, SIPA1L1, EFR3B, ATP2B1, ZNF385B, TBC1D22A, PHF20, ATP13A3, SSH2, GLIS2, TTC13, CNOT6L, NEK11, MAGI2, CUL2, SLC41A2, UGGT2, BICDL1, PRMT2, NRXN2, ZGRF1, SV2B, PAK3, METTL25, ZSCAN26, CSNK1G3, KCNH7, ARMH3, GRIK2, HAGH, YY1AP1, RHOT1, ILKAP, AP1G1, TUSC3, L2HGDH, LPXN, BRINP1, ZNF827, PPARG, KIAA1958, CLNS1A, AHI1, PPP1R12B, NUDC, DGKE, OXR1, BUD23, CSPP1, GPBP1L1, PRKDC, SLF2, JKAMP, PICALM, NEK7, SLMAP, EIF3D, USP30, ANKRD7, PSMD5, TMEM135, SLC4A8, SENP6, CACNB2, RNF149, CAMSAP2, RTN3, ADAMTS19, PNN, SRSF3, EFCAB11, NCOA3, SMAD4, HSPA4L, KDM4C, EPHX2, AFF2, OTULIN, STX12, MSH3, TSNAX, ZRANB3, TCAIM, DPY19L1, ITGB3BP, TRIP12, DNTTIP2, OSBPL9, CEP89, ABHD18, POLB, DNAI4, CAMK4, TNRC6B, SORCS1, FBXL13, NEK10, DLG2, RPTOR, ACAP2, HNRNPUL1, TYW1B, STX3, ARFGEF3, MTUS2, PPIL6, SEC11A, TMTC2, PEAK1, CEP72, CLIP1, MET, XPO6, ALMS1, GLS2, ZBTB41, TNKS2, EIF3H, MARK3, CWF19L2, RANBP9, NFATC3, OPA1, ZNF652, ST7L, FAM117B, EED, MYO9B, STK3, SLC25A16, TBC1D2B, ATF1, VPS13C, TMOD2, UTP6, FARSA, WDR41, PARD3B, RPH3A, FBXL5, AQR, RARS1, MAP7D1, PMPCB, ZFP90, IFT80, USP6NL, ARID1B, RIMS3, GDAP2, NUP153, RPRD1A, TLE4, SCAF8, RPRD1B, ADAM22, PPFIA2, TMEM87A, RIMS2, ZBTB35, NRIP1, RBM41, GPATCH2L, LMBR1, KHDRBS3, SLC24A2, KCNK9, TANC2, CEP295, SHC3, RNGTT, ST6GAL2, EHBP1, ANKRD36C, SDCCAG8, SFMBT2, SEC63, TRHDE, ZDHHC20, ITFG2, KLHL8, HMBOX1, SLC8A2, BNIP2, HYCC1, THADA, STX6, ANK1, MSRA, TRIM2, TBC1D1, ZSWIM6, RAD23B, MLIP, WDR49, CSRNP2, NEK1, BEND6, ANKRD17, BAZ2A, CNIH3, PPP2R5C, CLIP4, AMN1, LRBA, ITCH, BRWD3, GOLGA5, DYNC2H1, GLCCI1, VWA5A, STRBP, C2CD3, TBC1D14, NDST3, MAPK4, GMPS, FOXJ3, AP5M1, DOCK1, RAB3IP, EFCAB6, EXOC6, TMEM94, NCAM2, HSPA4, NUP50, TSN, GCN1, CDC42BPB, EPS15, WDR37, TMEM192, MPPED2, IQGAP1, EXOC4, PANK2, MPHOSPH9, DMD, SATB2, ASH1L, INPP4B, ZNF236, EIF4B, MRTFB, CEP162, PDS5A, TTC39B, KDM5A, EPB41L2, TET3, NMRAL1, UBE3D, WASHC3, CHD1, PAK2, ZBTB46, ACER2, PITPNC1, HMGCLL1, ASPH, ADD3, NSMAF, OGDH, AASS, ACACA, BRWD1, COL4A5, DDX21, ARAP2, COX5A, AKAP7, PPHLN1, CLK1, CCSER2, ARL3, SIRT5, AFF3, CHD6, PLPPR4, RBM6, SMARCA5, FBXL2, FAM171B, FANCL, ERC2, SLC30A6, GDPD1, ICA1L, AFG2A, PPP2R2B, BRAF, STXBP5L, RAPGEF6, PHF21A, PI4KA, DPYSL2, LMBRD1, ERCC6L2, ABHD2, LUC7L, WDR44, UBE2K, ARHGAP35, BAZ2B, CHD7, PPP6R3, UBN2, IGF1R, LRRC4C, PDE8A, METTL8, SPECC1, TUBGCP5, POLR2A, DDX6, KCNH1, GPLD1, IFT88, BMAL2, FAM216A, TIA1, GABRA4, DRC8, UNC13C, TARBP1, MTMR3, PREPL, RNF13, ASAP1, WWC3, SEPTIN11, CANX, SLC30A4, UBAC2, MAP2K4, CCDC91, NCOR2, VPS13D, MTUS1, RALGAPA1, LIFR, GON4L, RALGPS1, ATAD2B, SH3KBP1, NDUFB5, GRM7, NELL1, PSMA7, CRBN, TUT4, ZNF800, FBXL3, ATP6V0A1, STAMBPL1, MARK4, DYNC2LI1, TAX1BP1, PUM2, ZCCHC7, EPB41L3, ATP11B, NIN, ARFGEF2, RPS6KC1, SORBS1, KLHL2, CABYR, KDM1B, RABGAP1, SLC6A15, ASCC3, GFPT1, PPP1R21, UXS1, PTPN4, CLASP1, MAGI1, PATJ, AK5, ANO4, BCL11B, TRMT11, GNB1, SHTN1, SHOC2, PPA2, LUC7L2, MAOB, TP53BP1, YTHDC2, PIAS2, GAB1, KYAT3, ABCD3, SLC25A26, GOLGA3, TEX9, SCAPER, RAPGEF2, RAD51C, RBM39, NECTIN3, UBQLN1, ST18, MAPK8, ANK2, WDR33, RALB, EVI5, TDRD3, RNF169, USP14, SLC4A4, ORC4, NF2, KITLG, SCAF11, RBM5, TADA2A, TRMO, PIK3CA, SKAP2, FNIP1, SNRNP48, LCA5, ZFAT, NPHP1, CPNE3, UQCC1, CCNY, ZNF337, NIPBL, NADK2, PLCL2, CARNMT1, SHQ1, SMARCC1, ANKRD26, NAA16, TMEM184B, SMG1, MCTP1, FUT8, SGMS1, ANK3, PSME3IP1, SPIN1, MAN2A1, ENTPD4, AFDN, DLG1, PHIP, ZC3H6, CUX1, GLCE, ARHGAP44, FARP2, RMDN1, ADPGK, PRKAR1B, TOGARAM1, NMT2, KTN1, SEC31A, SLF1, NDUFS1, HTT, SLC25A24, TMEM138, ABL2, NAA25, BMP2K, PRKACB, TANK, HADHB, DNAAF11, WDPCP, NEMF, RBL2, NRG1, FCHSD2, INPP5F, FTO, ASPHD1, TRAPPC8, DIS3, ANKS1B, INTS8, AGAP1, STOX1, CSMD3, BCLAF3, ZC3H13, RBM14-RBM4, STK31, CADPS, B4GALT6, RAB11FIP1, TMEM131, NBEA, TTBK2, DNM2, RERE, PTN, N4BP2L2, PPP4R3A, REXO4, AFTPH, TNFRSF21, MIPEP, PTPRM, QRICH2, SLC35D2, HDAC9, CASP8AP2, TXNDC16, ATP2B4, CCDC146, EPHA3, MED1, MYO9A, ATOSA, TLCD4, RGS7, PTPN12, RLF, RAB2A, CCZ1B, MSL1, AMY2B, TMEM116, CNTD1, GNB4, RUNX1T1, SPHKAP, CTNNA2, PRUNE2, BARD1, ACBD6, CDC73, MKLN1, TBC1D5, NUP98, EXTL3, CHD2, RIC3, RARS2, TAOK3, SOX5, HDAC11, TASP1, XPO1, CLEC16A, ESYT2, TCTN2, PLEKHM1, TRIM24, CWC27, NPRL3, MFAP1, RTN1, AMBRA1, SQLE, KIFAP3, TMOD3, USP45, AKAP9, PHACTR3, VMP1, KATNAL1, ST3GAL3, DOCK5, CRPPA, SDF4, MAP7, CACHD1, LPGAT1, DIP2B, SEC22A, NUP54, LARP1, CARMIL1, MTOR, CNKSR2, CDH4, CLASP2, DENND1B, CTDSPL2, CHST15, EYA3, FSIP1, USP54, EPN2, MRPS35, RPAP2, TRIM9, SBDS, ATG7, ZNF75D, CCT6B, HAT1, C3, FMNL2, OTULINL, LCOR, CCDC3, PPP1R13B, TTC7B, IFT81, COX7A2L, LOC127814297, ATAD2, SSBP2, TTC1, XPO4, BPTF, TBC1D4, TBCK, MBD2, ZFYVE16, ABAT, CCDC88A, TXLNG, ZBTB44, RNF144A, CA8, PTPRT, MAPDA, GSK3B, FPGT-TNNI3K, NCEH1, WDR70, EFR3A, VWA8, COG6, TAF2, UBE2Q2, JCAD, ZNF609, TFDP2, THRB, RASGEF1B, DPP10, PCMTD1, SLAIN1, CRIM1, HIBADH, STAU2, KDM8, UBE4B, DNAJC5, PEX3, FDFT1, GBE1, PGAP1, UBE3C, ZMYM2, XKR9, AGPS, PSEN1, ZFYVE9, BACH1, ZNF577, TOM1L1, SLC38A7, CACNA2D3, GLE1, DDX17, SMARCA1, KIF1B, APPL1, BCAS3, GPHN, UBE2D2, VEZT, PCLO, CAPRIN1, PLS3, TMEM268, PHC3, ARID4B, CSNK1G1, ARB2A, AGPAT4, BRINP3, CPEB3, FMN1, RASA1, DYNC2I1, PAPSS1, PPP2R5A, ADGRL3, SOBP, ELK4, ARHGEF12, ECD, SASH1, KMT2C, MAP4K3, SPPL3, SPIDR, ATP2C1, NF1, ACBD3, FAR2, ACP6, RBFOX1, ASXL3, RTN4, RSF1, SOX6, CDYL, DIP2C, ZUP1, MYO5A, DYNC1H1, ANKAR, TIMMDC1, GPBP1, BMPER, PKN1, IARS1, PEX1, TRIM33, SETBP1, ZFPM2, PPM1E, SPAG1, SETD2, MCU, RNF220, AIG1, UROS, SMAD5, SMU1, TMEM245, CNOT10, ATF7IP, NPAS3, ADAMTS6, FKBP8, HYDIN, CHD1L, MAP2K5, EDIL3, SMC3, NBEAL1, PHTF2, KCNN2, REPS1, TENM3, FAM135B, PIP4P2, CLPX, ATL2, ASH2L, EP300, SMAD2, USP15, TRMT13, PPP2R2A, DGKD, NFIB, RBM23, ARFGEF1, PPIL4, SEC24A, ATP8A1, ABCA5, PKP4, RHBDD1, BMPR1A, MAP3K13, TPP2, NTNG1, VPS13B, TIAM1, PPM1B, CHD9, ATG2B, UBE3A, USP25, UNC80, TM7SF3, ATF6, SEC24B, ANKH, ANKRD30A, SLIT2, UNG, SAV1, PPM1H, ARHGAP5, MYH10, MAP2K1, TOP1, CEP120, PIEZO2, PHF8, AFF1, ZBTB11, CTCF, USP48, RNF34, CARF, AK9, INTS10, MITD1, TARS2, AEBP2, STRN, ELMOD3, DENND4A, UBAP2, ERMP1, MPDZ, ZNF638, MORC3, TCERG1, PAPOLA, UBR5, KCNC4, CGNL1, DAP3, CATSPERE, PDCD11, SEC62, LMTK2, STOX2, DRC1, ELF2, LRP6, EXOC6B, KMT2A, AXIN1, ELP3, CCDC62, ADARB1, HOMER1, GABPB2, LPIN1, PIAS1, SLC4A7, SLC16A10, FBXO7, WNK1, ST8SIA5, SYCP2L, FAM185A, FAM120B, KIF20B, NAV3, MVB12B, GALK2, FGFR2, GTF2I, DDI2, PALLD, PIK3R1, PIK3C3, KLHL28, DCAF17, PPP2R3A, RASSF8, DUSP16, SNX6, ZHX3, DOP1A, OGA, TRPM7, NOX4, RHOBTB3, MBOAT2, LRCH3, SLC4A10, KMT2E, FRMD4A, ZNF418, HECW1, TUBGCP3, MTMR10, RELCH, PIGK, KHDC4, PDE7B, RNF130, RBM33, GIGYF2, RUSC2, CNOT11, UGP2, SGPL1, REPS2, CTBP2, TTC28, MIB1, NAB1, ORC2, RHOQ, TSGA10, ARHGAP10, C10orf90, FASTKD1, FAM169A, GOLGA1, EZH1, WAPL, HACE1, FOXN2, PDE1C, MINDY3, EEFSEC, PCM1, ADD1, PTK2, CCSER1, SULT4A1, OXSR1, MICAL3, TRAPPC13, EFCAB13, TMEM67, PEX13, SPAG9, SH3GL3, MTDH, CEP85L, DGKB, UBXN4, COLGALT2, DGKH, CDC27, LYST, PCSK5, PANK3, NAP1L4, CAMKMT, NDUFS3, USP36, ZNF608, FGGY, FIP1L1, GRK3, GALNT13, MAP3K4, MYO1D, HERPUD2, SLC30A7, ZNF536, ERBIN, EPRS1, CYFIP2, ETNK1, SLC12A2, MGAT5, HNRNPM, PHF20L1, PTGES3, CPLANE1, TCFL5, ZFR, MYCBP2, PSD3, TET1, APP, PAFAH1B2, MAPK9, TAMM41, ZCWPW2, SLTM, NDUFS4, STK33, CEP43, PHLPP1, NARS2, SHPRH, POLR3G, FILIP1, GNAQ, CD163L1, MSANTD3, DCAF6, RNASEH2B, UGT8, ZBBX, DNAJC6, ZNF483, SRPK2, NFIA, RILPL1, LONRF1, DYRK1A, COCH, CAPN7, ETFA, PARP8, CPSF6, CYP51A1, ARHGEF26, RRAGD, UBR3, PDCD4, TBC1D12, EXOC2, FRMPD3, CDC42BPA, ABI1, USP24, DZIP3, NLGN1, CNTN4, FAF1, AMD1, USP34, ZCCHC2, HTR4, ZNF292, EAF2, LRRC7, BANP, MTHFD2L, SNX1, RIC8B, CEP112, SWT1, EIF3A, ABLIM1, DENND1A, GOLGB1, ACSL3, LGR4, OTOGL, USP32, PRELID2, EIF2AK1, KCNK2, PRUNE1, MIGA1, FAM193B, AGK, CDC14B, CNTNAP5, MYRFL, DNAH14, SLC30A5, STXBP3, PRMT5, TMEM50A, PARN, QTMAN, YEATS2, DYM, KIAA0586, ABCA3, TXNL4B, PRDM2, RABEPK, C6orf136, ANKRD12, VRK2, TIPARP, CABCOCO1, BEST1, TANGO6, ARL13B, SACS, DYNC1LI1, ABI2, SOS2, MTMR12, FNBP1, RSRC2, NALCN, ITSN2, CADPS2, R3HDM1, DENND4C, CWC22, NEBL, GUCY1A2, SRCAP, CACNA1B, FRYL, STX17, FIG4, TNPO3, FBXL17, LCORL, TMEM132D, TRIP11, CORO1C, NCOA6, UBXN7, ABCB10, PIKFYVE, RFC1, LATS1, MRRF, KAT6B, PKD2, RNF19A, CCDC9, RSBN1L, GARNL3, SNTG1, LARP1B, NSD2, PODXL, CEP128, DTNBP1, SENP2, WDR7, KDM1A, MGA, DCAF10, BTBD7, TRAM1, FBXL4, AKTIP, FAT1, RYK, GIN1, MCF2L2, GLIS1, TPST1, SUPT16H, MTMR1, GOLM2, AP4E1, GAS7, ARCN1, PRPSAP2, YPEL2, DIS3L2, INTU, LRP1B, TRAPPC12, MFN2, NFXL1, OMA1, GPC5, GNAO1, PPP2R2C, FBXW4, HEATR5B, FAM120A, TM9SF3, ATP5F1C, TTL, ZZEF1, GSE1, USP12, SYT9, PREX1, LRRFIP2, HECW2, MBD5, TRAPPC11, ADAM32, LCLAT1

Column: 12031_2024_2236_MOESM10_ESM.xlsx-common_ave_AD2-geneName
Genes (1852): ANKRD30B, NLGN4Y, MVB12B, RPRD1A, TBC1D22A, NRG3, TRPC1, RBM23, GKAP1, KDM5A, CAMK1D, PDE7B, HSPA12A, ZNF800, SUZ12, EXOC4, TTC19, BAZ2B, USP14, PLEKHM1, SCAPER, CEP85L, HPS5, PMS1, NOL4, CDC27, PHAX, ADCY5, XPNPEP3, KCNMA1, PARP8, KATNA1, SERGEF, KCNN2, NLGN4X, NEDD4L, IMPG2, PLXDC2, ERC2, ATP6V1H, MAP4K3, CTC1, UBE3A, DGKB, SACS, ZBTB16, BTAF1, DRC8, IPCEF1, MAP3K4, CRYL1, ACTR3B, PIK3R1, MYO9B, NFKB1, RNF220, STAM2, BRD10, CCZ1B, STPG2, RIC3, BCAS3, TIAM1, EFR3A, ATXN10, YY1AP1, TRIM37, CCNB1, KHDRBS2, TIMMDC1, AP4S1, VPS13C, PTPN13, MINDY3, ORC5, FBXW7, CABCOCO1, NDFIP2, HTR4, CACNA1C, PARP2, SFMBT1, SLC8A3, NEK1, ZZZ3, DCAF1, MKLN1, CLASP2, XKR9, MSH6, GRIN2B, NALCN, PRKCA, MCU, MEIS3, RNF214, DZIP3, OSBPL11, GMPS, SH3KBP1, VWA8, VEZT, POGZ, BMAL2, ACBD5, PREX2, AFF3, DIPK2A, RBM26, FOCAD, GIGYF2, CEP295, PTP4A2, PIK3C2A, SEC62, TFDP2, TMEM59, HECTD2, NSD2, KATNIP, UBR5, MTNAP1, ZSWIM5, RAB3IP, FAM117B, DCUN1D4, RPRD2, PIKFYVE, PPP2R2D, PRRC2B, NAPB, VCAN, STOX2, USP32, AGGF1, ORC2, GARS1, RBM14-RBM4, RAB7A, IPO9, NEURL1, ZNF608, RSRC1, HUWE1, NELL1, RO60, CHD7, CYP2J2, SBDS, PHIP, SLC37A3, AVL9, MTR, MRE11, NLGN1, UNC13B, SEC24A, LRCH1, PRDM5, ARMC2, ATP8A1, TBCEL, ATXN7, STXBP3, GLIS3, RSF1, BKGD, MLLT3, RFX4, PUM1, ZMYM4, PHKB, SMAP2, GLS2, HP1BP3, KIAA1549L, ADCY9, CPEB2, DOCK9, ABL2, ABHD2, BCO2, PPM1H, UBXN7, KALRN, ANKRD42, PSMD1, PPP6R2, SAFB, MORN2, EP300, TTBK2, ATXN1, NPAT, ZMYM2, PALS2, POLI, DNM3, NARS1, TSN, SIRT5, HEATR5B, ZNF483, KCNH7, PAPPA2, HTT, PLA2G4C, GCN1, PHLPP1, EIF4B, FER, CARNMT1, CDKL4, WHAMM, FBXL5, INPP4B, SPAST, USP48, CHD1, EPS15, ADAMTS19, ZNF418, SP4, PLCL2, DNAJC6, ST6GAL2, TBC1D12, IL1RAPL1, OSBPL1A, DAGLB, PTBP2, ATM, TLCD4, ZNF638, CASK, DOP1B, KCNH1, CDYL2, ACER2, VPS13D, CAMK2D, CDK17, NLK, SORCS1, PIK3C2B, METAP2, TM7SF3, ASTN2, HACE1, PCNX2, CMPK1, PANK2, WASHC3, SMARCA5, PHF7, PPP6R3, PSEN1, IPO11, HNRNPC, EIF3H, ZC3H18, ZNF430, SEC31A, CDH20, SMURF1, NIPAL2, RNASEH2B, BPTF, DOCK5, TENT2, AP3S1, SEC63, POMK, CNOT10, PPFIA1, AGK, M1AP, SYNE1, CCDC148, B3GLCT, ANO4, MCCC1, CCDC62, FAM193B, ARHGAP12, BACE2, RHOBTB3, OGG1, PECR, TLL1, XRCC5, AAGAB, ZUP1, SLC2A13, CAMSAP2, GPSM2, TSNAX, PSMB5, COX5A, TRPM7, BBX, RAB23, SCMH1, DHX34, ATOSA, FARSA, TRPC5, PPP4R1, SLC41A2, PDE4A, YPEL2, STRN3, ASH2L, HECTD4, NF1, SPATS2L, SWAP70, SPG21, PHACTR3, SEPTIN10, CAMSAP1, EPB41L3, CSNK1G3, OXNAD1, USP54, HIPK3, NFATC3, KCTD3, ZNF426, ZSCAN26, FBXO31, ZGRF1, RELL1, LDB2, SSX2IP, RASA2, FBXO9, CACNA1D, CREBBP, ZBTB46, FAM228B, IQGAP1, PACRGL, RBFOX1, ETFA, AFF2, MAP7, RBX1, NEMF, SLC30A7, CCSER1, KAT6B, TMEM192, SATB1, ZRANB3, RIMS1, UNC13C, SENP2, MSANTD3-TMEFF1, ABCA3, NDUFA10, NIN, PRUNE1, PCLO, PDK1, CACTIN, BUD23, MYSM1, DLGAP1, CAMKK2, MVP, PPP3CB, PLPBP, LPXN, TMEM38A, SASH1, BEND6, MAPK8, PHC3, BCLAF3, BTBD8, PCMTD1, PARG, ZFY, SETD3, GPBP1L1, MGAT5B, CLPX, SMG1, USP24, SPATA7, KLHL2, POLB, MAPDA, QKI, APPBP2, URI1, NDUFB5, ZNF532, ZNF680, KCNJ6, HERC2, KBTBD2, RPS6KA5, CPNE5, SLF1, DNTTIP2, DENND4C, MIPOL1, ATF6, CACNB4, MGAT5, NEK11, ATP13A3, PHF20, FBXW4, JAK1, SAFB2, OTUD7B, TRIP12, MPHOSPH8, CNNM2, TRNT1, CAPRIN1, DTNB, AMY2B, SSBP2, ETNK1, TBC1D14, ILKAP, UBAP2, BMPER, ZNF385B, DENND1A, ASPH, RLF, CDH18, ARHGEF28, PKP4, TVP23A, ZFYVE26, DAP3, RIMBP2, NIM1K, RNF180, CEP43, OXSR1, ADARB1, PTPRD, BOD1L1, UBR2, SAP130, KPNA6, RAB3GAP1, PAFAH1B2, STAU2, SIPA1L1, NAA35, NMD3, UVRAG, GLB1, TMEM268, TBC1D31, FGF14, ABCD3, EPB41, THADA, LETMD1, MAN1A2, SLC38A1, PREPL, MYO5A, SNX14, MAP7D2, TRDMT1, PRKAR1B, DGKE, AIG1, PSMA7, NKIRAS1, GPR155, GABPB1, TULP4, CDH4, G3BP1, NBEA, EXOC6, UIMC1, BRSK2, DENND1B, MDN1, SLC17A8, SIN3A, UCHL3, DMXL2, ECD, KIAA0319L, ECPAS, RTN4, ME2, ZFAT, VPS13B, DHDDS, DBP, DNAAF11, SFMBT2, MYCBP2, BIRC6, NADK2, VPS8, DEK, SCFD1, HCN1, MEGF10, MTCL1, SYTL5, CBX7, IFT122, ZNF544, SLC45A4, RIC8B, CCDC6, NUP153, RAPGEF2, KATNAL1, MARK4, KMT2E, ADGRV1, HMBOX1, RSU1, KLHL32, ACACB, ETNPPL, ASCC3, KCMF1, KLHDC10, CDK14, NCOA3, PRMT2, RHOT1, ARMH3, RPAP2, PPIL4, R3HDM1, PCDH7, TXLNG, STK39, NCOR1, ZFYVE9, ATP9A, CFAP298-TCP10L, NRXN1, ZNF208, DNAI4, SMARCC1, TEX9, MAGI2, NDST3, UXS1, POLD1, PLOD2, DSCAM, RYK, ARL13B, USP7, UBAP2L, TERF2, ZNF236, ZNF451, KIAA0319, SATB2, ARHGAP17, CTBP1, DMTF1, ZCCHC7, DDX1, CBFA2T2, SWT1, KLHL24, AMD1, MYT1L, NCAM2, PRKCE, TMEM232, SCAF11, PAPSS1, LAPTM4B, ZDHHC20, DYNC2H1, LCLAT1, ZNF398, RNF19B, TASOR, PIAS2, YEATS2, NRIP1, AGTPBP1, BARD1, GOLM1, USP28, FBXL4, MIB1, FAM120A, TAB2, MRTFA, VIRMA, CWC27, ZNF536, ZNF362, EML6, SCAI, CSMD1, ZMYND8, CLNS1A, ZC3H13, SYCP2L, RALB, TTC28, RANBP9, DDI2, PCMT1, PRPSAP2, DRC1, NUP160, TRPS1, CDC42BPA, CRAMP1, CREBRF, PDE1A, CFAP43, IFT46, ETV5, ERO1A, PAPOLA, VPS50, DNAJC16, HBS1L, TARS3, RBM33, RNF111, PABPC1, ST3GAL6, CNKSR2, WWOX, FERRY3, EML5, ITGAV, KIFAP3, MPDZ, CHN1, INTS6L, MAP3K1, LRRC4C, IQSEC1, ALS2, STXBP4, RMDN3, PPP4R3A, PIK3CA, EPG5, UBN2, PJA2, NUP133, METTL3, MAPK9, HOMER1, SETBP1, ERC1, CEP162, HIBADH, DMXL1, CRIM1, TBPL1, PTDSS1, SHOC2, CCSER2, STX17, FAN1, KDM1A, MTMR3, UBE4B, RUSC2, TANC2, PI4KB, SMAP1, ATP8A2, MTA3, PREX1, ARFGEF2, ANKS1B, IFNGR2, TOX, DZANK1, EFCAB6, SNTB2, GRM7, PKNOX2, RAP1GDS1, NIPBL, TBCD, IBTK, ARHGAP10, STAMBPL1, PEX5L, DDX6, SGCD, MCF2L2, NTRK2, HDAC9, SYN3, KDM7A, TRIM2, LZIC, RNF19A, KLHL5, GALNT17, PIAS1, TUBGCP3, PSME4, GABRA4, ARID2, TNKS2, PRMT3, SYT16, NCOA4, BRWD1, TRAPPC8, ARID4A, SMC3, ROBO2, ORC4, ZNF730, ZNF423, GDAP1L1, FPGT-TNNI3K, GABRB2, PLEKHM3, ASPHD1, TMTC1, SH3GL3, STAG1, ARMC8, TJP1, CTNNBIP1, ARID1B, CCDC91, RIMS2, CSGALNACT2, SS18, DHX35, ZC3H12B, ZNF827, DYM, STX6, SPATA6, CAPZA1, SHPRH, DOCK7, XRN2, MTREX, PPFIA2, ARAP2, STX18, CERT1, INPP5B, AFDN, ZDHHC21, MAP3K5, MAPRE2, SLC35D4, COG6, USP9Y, AASS, BIVM-ERCC5, PDZD2, HIF1A, MRPS35, ARHGAP5, ADPGK, KIF21A, ANKIB1, CEP350, RBBP8, CD109, FAM20B, ANKRD36C, EPHX2, ACTR6, FBXL20, ARIH1, SLC30A9, R3HCC1L, OGDH, DMC1, KANSL1L, ATRX, TMX4, ABCB9, SPPL3, PSMB1, SNX6, TTC39C, WAC, MROH8, NAV3, HMGCS1, ZBTB49, SKP1, ZNF142, PRKCB, GAS2, ANKRD12, PCDH11Y, CUX1, ADCY2, ROCK1, IPO7, RBM39, GALK2, ELP3, CWC22, PAN3, PAK3, VAPA, EXTL3, CHST15, RALBP1, KIDINS220, NDC1, GPATCH2, FRMD4A, PCNX1, CCDC88A, CDH2, HK1, MPHOSPH9, MAGI1, UNC80, RAPGEF5, CDC14B, SPART, RTN1, DEPDC5, ARHGEF7, NAV2, PCCA, TLK1, HADH, DIP2C, ANKRD17, ME3, PPP1R9B, SPHKAP, SNX30, RGS7, MAPK6, SEC11A, SCAF8, SLC12A2, DCLK2, AGO3, FASTKD1, ELP2, SYNJ1, GPATCH1, CEP112, APP, ATG5, PARN, CCDC126, ABI1, LDLRAD3, CPEB3, CHD2, TUT4, TEX2, PDXK, RFC1, KDM1B, EXOC6B, HDGFL3, AP3B1, SPAG9, RASAL2, CHUK, STK40, QSER1, VRK1, MRNIP, ANKAR, BRAF, PIK3C3, GON4L, KDM8, NEBL, KIAA0753, PPP1R7, FLT3, ICA1, GOLGB1, ESYT2, EZH2, NUP205, TTC3, MED23, ATP8B4, ADAM22, RALGAPA1, NDUFS1, ITPKC, LOC127814297, HPRT1, PLEKHM2, WDHD1, MIA2, TANGO6, TSEN2, VPS35L, NETO2, GAPVD1, VPS53, CLOCK, HSPA4, PBX4, CCDC7, EZH1, KIF1B, YME1L1, STOX1, HADHB, ARHGAP31, MOBP, ADD3, TIA1, TCAIM, PDHX, TRHDE, PLPPR4, ZFAND6, APC, YTHDC2, RABEP1, SHQ1, MTMR7, MON2, LARP1B, XPO1, PHACTR4, CLEC16A, CUL5, ZNF337, GALNT13, CKAP5, DNM1L, TPK1, MGAT4A, NOX4, CBL, PTPRO, KTN1, DMD, GFPT1, TOGARAM1, FAM13B, SV2B, TBC1D4, DNMT1, EPN2, ITFG1, VRK2, DHX36, ATR, CCDC30, COP1, FBXO7, MAN2A1, SORBS1, STRBP, PRMT9, DDX17, CNTN1, TBC1D19, SH3D19, NUDC, PEX6, MARCHF6, CYP51A1, UBE2Q2, TMOD3, USP25, SLC6A6, TRIP11, PARD3, LIFR, FNBP1, KATNAL2, FANCB, MANBA, STXBP5L, AURKA, RASGRF2, GPBP1, RBM4, FCHSD2, AQR, PAK1, PUS7L, ZC3H6, RAB11FIP1, AGAP1, FBXL13, MDGA2, CNTNAP5, ARB2A, PTPRR, CDK8, MYH10, HAGH, GABRG3, UBR3, DYRK1A, CARF, WDR1, ARHGAP26, CPNE8, ASB3, ERI3, DYNC1LI1, MAP4K5, MTO1, ACAP2, CLIP4, ZZEF1, DPY19L1, SLC35F5, ERCC4, HERC4, AK5, ARID4B, ARNT2, GABRG2, SPECC1L, SPEN, WDR41, SRPK1, BSCL2, RABGAP1, FOXJ2, ATRNL1, APLF, DST, UBAP1, UBAC2, ACVR2A, CCDC9, EYA3, MSRA, ACBD6, TLE4, KLHL3, GAS7, ZBTB35, PPP4R3B, PPIL6, KIAA1958, SLMAP, CEP164, SLC30A6, ARHGEF3, USP10, CEP57L1, DCAF7, NFASC, TRAPPC9, PITPNC1, EFR3B, GDI2, FANCL, LEPROTL1, MYO10, UTRN, POLK, CACNA2D1, MED12L, USP4, CORO1C, PHF21A, HNRNPM, EHBP1, GRM8, CEP89, BAZ1B, SHC3, SLC4A10, EHMT1, SOBP, GRK4, ARHGAP32, LRRFIP2, ICA1L, ERCC6L2, LRCH3, TASP1, RAB6A, ITCH, SLAIN1, CHD6, DENND5B, UQCRC2, PALS1, TSNARE1, LRRC7, MTHFD1L, RUFY2, DENND4A, SEPTIN7, NFIB, CNOT2, MYO9A, NARS2, LMBR1, ASIC2, PICALM, FIP1L1, PLA2G4A, GOLGA3, FMN2, SOS2, DPP10, CRPPA, LRP6, PEX3, CDK13, ENC1, SMYD3, HYCC1, AEBP2, KHDRBS1, GUCY1B1, MTUS1, CAPS2, ZCCHC2, CHSY1, SBF2, SLC44A1, KCNT2, PRICKLE2, TMEM138, HABP4, KDM4C, APPL1, SLC39A12, CAP2, CAMLG, SGPL1, WDPCP, TMEM131, SLC8A1, DHX29, PKN2, ELK4, SCLT1, KAT14, OTUD4, SCN8A, WASHC5, FUT8, RNF138, AK9, PPWD1, FNDC3B, CAPN7, CADPS, GOSR1, GNAQ, ABLIM1, SGMS1, MED13, DLG1, MLIP, SNTG2, DGKH, GABRB3, CNTN5, NAV1, LMTK2, ZFYVE16, ADGRL3, TMEM50A, SLC38A9, TMTC2, ZFPM2, PTK2, TCF12, FBXO11, POLD3, TMEM128, RYR2, AFF1, EIF3D, ZKSCAN1, FCHO2, BACH1, RCAN3, HECW2, PNN, FARP2, DNAJC1, ZNF91, REPS2, TMEM144, CPSF6, PHF12, CEP85, KIAA0825, FSIP1, DCAF17, SPIRE1, ANK3, SLC12A6, EAF2, MRPL47, GNPTAB, GSPT1, NSMCE4A, OGFRL1, TNRC6B, NCOR2, DLGAP2, NAA16, JAZF1, MBOAT2, POU2F1, MYRIP, SMAD5, CADM1, GNAO1, LPAR1, GABBR1, NNT, KIF6, BRAP, FAM171B, WDR20, IFT74, SEC23IP, SKAP2, TM9SF3, DCLK1, LONP2, AKT2, STK3, EIF3M, MED30, DOCK1, ACADM, BBS9, NAB1, THRB, SLC15A4, ACAD11, AMPH, CUL3, SESTD1, TTC1, HFM1, TCEANC, SUV39H2, BABAM2, CLK1, ATE1, ZBTB11, RHEB, CDK5RAP2, AKAP6, DIS3L2, BLTP1, UBP1, IDE, TARBP1, CBFB, KCNAB1, DDX10, KIF5B, NCSTN, ATP11B, ZC3H14, TMOD2, CRNKL1, POMT1, ZMYM5, TTC13, TMEM181, PTPRA, WDR7, ZBTB44, PCSK5, N4BP2L2, CCDC146, STAM, ARHGEF26, PLCE1, NME7, LARP4, CDYL, DYNC1I1, CAMK2G, DCTN6, CREG1, FAM120B, ZHX3, LRRC8B, ATXN2, POC1B, MDM2, PI4KA, RMC1, RRAGD, MAD1L1, TUBGCP5, RHBDD1, TDRD3, PCM1, USP53, EDIL3, NCOA2, ZNF420, SHTN1, ZMYND11, ATP5F1C, MED13L, MAPK8IP3, CCT2, SLX4IP, PIGN, PHF8, AKT3, EXOC5, CERS6, OLA1, NRDC, PINX1, RTN3, MBTD1, AP1G1, PDS5A, PIK3CB, MYO1E, ZNF609, CSMD3, CEP290, DOCK4, REV3L, ST18, SLC7A11, TMEM165, MCTP1, UBQLN1, ULK4, PPA2, PHF3, SPAG16, DOP1A, VWA3A, FMN1, VMP1, SENP6, COG1, FNIP1, UBE2K, TBC1D5, SLC25A26, ENTPD4, FAF1, PPP1R12A, PDE4D, ZDHHC2, HECTD1, SRCAP, KAT6A, DNAH14, VPS13A, UBA2, LIN54, FAT3, SPECC1, ATP6V0A1, CRKL, C2CD5, ZCCHC17, UTP18, ABCA1, WDR37, CPLANE1, GUCY1A2, SCP2, FNDC3A, NR2C2, ALMS1, ACSL3, IARS1, ABCC1, RNGTT, ITFG2, DDX21, PRELID2, PTBP3, EVI5, EIF4G3, SAMD4A, CRBN, RARS1, NUP98, AFAP1, VPS37A, GSK3B, LRRC49, SLAIN2, FOXP1, FGGY, NBAS, UBR4, MNAT1, AGFG1, ARHGEF12, CARMIL1, DNAJC2, FAM185A, SETD2, KPNB1, FAM227B, CNTRL, SNX1, KLHL8, TMEM260, CUL2, EIF3A, ITSN2, CEP128, SNX13, ENGASE, PPP1CB, KHDRBS3, SIPA1L2, SND1, PPHLN1, CAMKMT, PCNT, USP34, EEA1, TMOD1, TAF4B, ZNF577, PPP1R12B, NCEH1, FBXL17, CCDC134, CEP70, AGPAT4, APIP, ESCO1, ZNF292, FBF1, ASH1L, VAPB, EFCAB14, ZBED6, DNM2, LRP1B, SDF4, CACHD1, AKAP9, PSD3, MTCH2, EPB41L2, RNF169, HERC1, GCFC2, LMBRD1, MFN2, DGKI, CDK19, FAM169A, DDX3Y, MTSS1, TTLL7, AGBL4, SDK1, MAP2K4, MIER1, TENM3, EPHX4, CYB5R4, CACNA1B, SNX11, GTF2I, ATP6V1C1, GDAP2, PTPRM, PDE1C, STAT4, NRCAM, ZSWIM6, EMC2, SEMA3C, CDKL5, AHI1, RNF13, HSPA14, CADPS2, PHTF2, FTO, KLHDC1, FGD6, BDP1, KPNA5, TTL, VWA5A, REXO4, ANKH, GRIA1, REPS1, IQCK, DNAJC10, COX7A2L, SRSF4, SETDB2, BMPR2, FEZ2, NOL10, SSR1, TBC1D30, JPH1, FHOD3, ZMIZ1, PUM2, CDC42BPB, RPS6KA6, ZBTB41, ETV6, GRHPR, HIVEP3, ZBTB10, SEPSECS, PATJ, ASAP1, SPIDR, OAT, PDE8A, ABCA5, EPB41L4B, CACNA1A, NPAS3, MRRF, CTCF, CSPP1, HSPA4L, USP45, RNF216, C6orf136, PDZD8, SLC39A10, ERBB4, PRDM2, DROSHA, SH3GLB1, ARFGEF1, NRXN3, TNFRSF21, TRIM9, SCAF4, UPF2, CCDC47, KLC1, USP1, ZC3H7A, ANKHD1, DDX50, SCAP, PTGR1, EEF1AKMT1, L3MBTL4, AAK1, UBXN2A, MIGA1, GREB1L, HECW1, SLC16A10, PITPNB, ELF2, SNX27, CCDC3, CAMK4, CIZ1, TXNL4B, ZNF277, TNPO3, NECTIN3, PROX1, NAPEPLD, NCOA1, GRK3, ATG4C, LNPK, LUC7L3, PPP1R21, CEP192, TRIM24, SECISBP2L, SLC38A6, PEAK1, CLIP1, RAB2A, SNTG1, RNF24, SNAPC3, ST7L, DAPK2, ATP2C1, PTPN12, MYO16, DPYSL2, COG5, HMGCLL1, STXBP5, TMEM245, MAP2K5, NUP54, MLH3, ZNF841, PRTFDC1, ARHGEF11, ARFGEF3, ATAD2B, TRMT11, ERCC8, MGA, INTS8, GPLD1, DYNC1H1, NCOA7, TACC1, SANBR, GPATCH2L, PRRG1, PRKACB, CDH8, CPQ, NCKAP1, GUCY1A1, MAPK1, NUP35, RAB11A, NR3C2, XPO4, TTLL11, MEF2A, TBC1D1, MRS2, DENND2A, POLN, NELL2, LPGAT1, HERPUD2, TMEM132C, MOB3B, PTPN4, MAGI3, SLC5A11, DISC1, RPS6KA3, CD99L2, RILPL1, CCAR1, THSD1, SSH2, L2HGDH, ATP9B, GOLGA1, DNAJC3, ARHGAP21, AFF4, DPYD, PLAAT1, NCOA6, ANK2, PLPPR5, BRWD3, LNPEP, ARPIN-AP3S2, TRAPPC6B, COG3, USP33, WWC3, TET1, CCDC90B, GINS1, ARID1A, SLC4A4, ANXA4, ASXL1, EXOC2, TMEM132D, FRMD4B, PPP1R13B, NPEPPS, MPPED1, TUSC3, IFT81, TXNDC16, BTBD7, SLF2, PGAP1, PKD2, RUNDC3B, PDE4B, DCAF10, CLASP1, SLTM, DYNC2I1, MSH3, TAOK1, DUSP16, GAB1, HOOK3, PWWP2A, CYFIP2, YAF2, AATF, UNC79, CSE1L, SETD5, CCDC66, CFAP210, KITLG, MAPKAP1, GARNL3, OGA, GOLM2, RAD23B, GLCCI1, OXCT1, ZNF652, ZNF766, WDR70, ASXL3, ZNF44, SYT1, RNF170, FAM135B, ANO5, SEPTIN11, TRIM33, SEC24B, COL24A1, AP3B2, TTLL1, LRBA, NUP37, LUC7L2, SRBD1, RANBP3, COG2, DNAH7, FMNL2, GLS, AKAP7, STX3, SLC4A7, ADD1, FNIP2, AK6, VAMP3, SYT9, NTRK3, ZC3HC1, HAUS6, PPM1D, GOLGA4, TP53BP1, PANK3, SLC25A16, CHD1L, RBM6, NSD3, CNOT6L, TMCC1, STRN, ATXN3, CHD9, ZNF148, ATP2B1, NPAS2, FNBP4, KCNK2, RICTOR, ZFX, MARK1, LACTB2, NR3C1, UGGT2, TPST1, PLEKHA5, RPS6KC1, NSD1, IGF1R, PALB2, SRP72, GRB10, STAG2, ZNF248, TBCK, TNPO1, FBN1, ATP5PD, MICU3, NAA25, RAPGEF4, FGD4, ABI2, TNIK, ERBIN, VTI1A, MSANTD3, MITD1, ST3GAL5, BTBD10, PPP3CC, FKBP8, ANKRD13C, USP15, KRABD5, ZNF568, RASA1, FAM135A, RB1, RERE, GALNT18, PCDH17, KMT2C, TOP1, NSL1, SUCO, CAPRIN2, MTOR, PSMD5, SDCCAG8, FOXJ3, ADGRB3, RBL1, ZNF74, NDRG3
